Paper: PMC3775634
Gene lists read by software from the paper's tables and supplementary files (Rummagene). Names were converted to human gene symbols, whatever the organism studied; row order is not kept.

Column: peerj-01-152-s004.xlsx-Sheet1-Supplemental_Table_S3
Caption: subset of these genes (n = 55) that showed ≥3 fold-change is shown in **Table S3**  Differentially expressed genes (>3-fold) accompanying increased SDHB RNA editing rate in normoxia  Click here for additional data file
Genes (41): RHOC CDKN1A HBA1 CCL4L1 FPR1 CD36 VSIG4 SELENON NIBAN2 TRIB3 CRABP2 MS4A6A RNASE1 FUCA1 SLC6A12 NUPR1 TSPAN3 CDA F13A1 TSKU AFMID CHI3L1 TMEM91 CCL13 CXCL9 DCSTAMP DDIT4 CAVIN1 PTGDS SLC30A3 CXCL10 CXCL11 AVPI1 RGL1 GDF15 GPC4 STAB1 ACOT7 HBA2 PHGDH HBB
